Source: Rummagene, which extracts columns of genes from supplementary tables. Genes are given as human symbols even where the study used another organism, and not in the table's order.

Genes (84): CCNE2 RASSF2 PPP2CB HIPK2 LIX1L DCHS2 AJUBA WWTR1 YWHAE CCNE1 CRB2 B2M TEAD1 DIAPH2 GPC5 MOB1A TEAD2 STK3 WTIP TSHZ1 POTEF DCHS1 IPO8 RPLP0 TEAD4 LLGL1 TAOK3 MPDZ CSNK1D YWHAB WNT1 MOB1B MST1 TEAD3 PALS1 AMOTL2 CASP3 ZDHHC1 AMOTL1 CSNK1E TJP2 PARD6G FAT1 FAT2 YWHAZ SCRIB SAV1 RASSF4 SMAD1 TAOK2 PTPN14 LPP FAT3 NPHP4 MAPK10 RERE TFRC LIMD1 STK4 TAOK1 TSHZ2 LLGL2 YAP1 AMOT DVL2 CRB1 TSHZ3 YWHAQ TP63 FJX1 TBP NF2 DLG1 MEIS1 MYC TJP1 PRKCZ FAT4 HMCN1 ACTG1 PARD3 HMBS WWC1 CRB3
Column: 12943_2020_1130_MOESM2_ESM.xls-Expressioin_Data-Unnamed_0; 12943_2020_1130_MOESM2_ESM.xls-Heatmap_ES-2_Fig2-Unnamed_0; 12943_2020_1130_MOESM2_ESM.xls-Heatmap_OVCAR8_Fig2-Unnamed_0; 12943_2020_1130_MOESM2_ESM.xls-Heatmap_SKOV3_Fig2-Unnamed_0; 12943_2020_1130_MOESM2_ESM.xls-FigS1-Unnamed_0; and 2 more
Caption: of MYPT1 in tumor samples from the databases GSE40595 and GSE38666. We found that 7**2**  Additional file 2. Gene Ontology (GO) analysis of genes whose expression is correlated with that of MYPT1 and gene expression data from Taqman arrays and heatmaps

Paper: PMC6954568
